Paper: PMC9635896
Gene lists read by software from the paper's tables and supplementary files (Rummagene). Names were converted to human gene symbols, whatever the organism studied; row order is not kept.

Column: Table_1.xls-Sheet1-Unnamed_1
Caption: LOF deficiency in previous study ( Table 2 ; Figure 2E , details in **Supplementary 1**)  Click here for additional data file
Genes (27): KRT15 KRT36 KRT23 KRT40 KRT16 KRT31 KRT4 KRT3 KRT14 KRT25 KRT34 KRT17 KRT20 KRT38 KRT19 KRT7 KRT32 KRT5 KRT26 KRT27 KRT37 KRT24 KRT10 KRT18 KRT39 KRT9 KRT1
